Paper: PMC8921082 (part 2 of 2)
Source: Rummagene, which extracts columns of genes from supplementary tables. Genes are given as human symbols even where the study used another organism, and not in the table's order.

Column: Table2.xlsx-Supplementary_Table_2-Gene_names
Caption: Click here for additional data file
Genes (709): AARS2, AASS, ABAT, ABCB10, ABCB6, ABCB7, ABCB8, ABCD3, ABHD10, ABHD11, ACAA1, ACAA2, ACAD10, ACAD11, ACAD8, ACAD9, ACADL, ACADS, ACADSB, ACADVL, ACAT1, ACO2, ACOT13, ACOT2, ACOT9, ACP6, ACSF2, ACSF3, ACSL1, ACSS3, ADCK1, AFG1L, AFG3L2, AGPAT4, AGPAT5, AHCYL1, AIFM1, AK2, AK3, AK4, AKAP1, ALAS1, ALDH18A1, ALDH1B1, ALDH1L1, ALDH1L2, ALDH2, ALDH4A1, ALDH5A1, ALDH6A1, ALDH7A1, ALDH9A1, ALKBH1, ALKBH7, ANTKMT, APEX1, APOO, ARG2, ARMC10, ARMCX3, ATAD1, ATAD3A, ATP5F1C, ATP5F1D, ATP5IF1, ATP5ME, ATP5MF, ATP5MG, ATP5MK, ATP5PD, ATP5PF, ATP5PO, ATPAF1, ATPAF2, ATPSCKMT, AUH, AURKAIP1, BCAT2, BCKDHB, BCKDK, BCL2L1, BCL2L13, BCS1L, BID, BOLA3, BPHL, C1QBP, C2orf69, C8orf82, CARS2, CAT, CBR4, CCDC127, CCDC51, CCDC90B, CDK5RAP1, CHCHD3, CHCHD4, CHCHD6, CHDH, CLPB, CLPP, CLYBL, CMC1, COA6, COA7, COASY, COMT, COMTD1, COQ2, COQ3, COQ5, COQ6, COQ8B, COX10, COX11, COX15, COX17, COX18, COX19, COX4I1, COX5A, COX5B, COX6B1, COX6C, COX7A2, COX7A2L, COX8A, COXFA4, CPOX, CPS1, CPT1A, CPT2, CRAT, CRLS1, CROT, CRYZ, CS, CYB5B, CYB5R3, CYC1, CYCS, D2HGDH, DAP3, DARS2, DBT, DCAKD, DCXR, DDX28, DHODH, DHRS7B, DHTKD1, DHX30, DIABLO, DLAT, DLD, DLST, DMAC1, DMAC2L, DNAJA3, DNAJC11, DNAJC19, DNAJC30, DNLZ, DNM1L, DTYMK, DUT, EARS2, ECH1, ECHDC1, ECHS1, ECSIT, EHHADH, ELAC2, ERAL1, ETFA, ETFB, ETFDH, ETHE1, EXD2, EXOG, FAHD1, FAHD2A, FAM162A, FAM185A, FARS2, FASN, FASTKD2, FASTKD3, FASTKD4, FASTKD5, FDPS, FDX1, FDX2, FDXR, FH, FHIT, FIS1, FLAD1, FOXRED1, FPGS, FTH1, FUNDC1, FUNDC2, FXN, GADD45GIP1, GCAT, GCDH, GCSH, GDAP1, GFM1, GFM2, GHITM, GLDC, GLOD4, GLRX5, GLS, GOT2, GPD2, GPT2, GPX1, GPX4, GRHPR, GRPEL1, GRSF1, GSTZ1, GTPBP10, GTPBP6, GUF1, HADH, HADHA, HADHB, HAGH, HARS2, HDHD3, HDHD5, HEBP1, HIBADH, HIBCH, HIGD1A, HIGD2A, HINT1, HINT2, HINT3, HMGCL, HSCB, HSD17B10, HSD17B4, HSD17B8, HSDL1, HSDL2, HSPD1, HTATIP2, HTRA2, IARS2, IBA57, IDE, IDH2, IDH3A, IDH3B, IDI1, IMMP2L, IMMT, ISCA1, ISCA2, ISOC2, IVD, KARS1, KGD4, L2HGDH, LACTB, LACTB2, LARS2, LDHB, LETM1, LETM2, LETMD1, LIAS, LIG3, LIPT2, LONP1, LRPPRC, LYPLA1, LYPLAL1, LYRM2, LYRM4, LYRM7, MACROD1, MALSU1, MAOA, MARS2, MAVS, MCAT, MCCC2, MCEE, MCL1, MCU, MCUB, MCUR1, MDH2, ME2, MECR, METAP1D, METTL15, METTL17, METTL8, MFF, MFN2, MGARP, MGME1, MGST1, MGST3, MICU1, MICU2, MIGA1, MIMS1, MIMS2, MIPEP, MISO1, MIX23, MLYCD, MMAB, MMADHC, MMUT, MOCS1, MPST, MPV17, MRM3, MRPL1, MRPL10, MRPL11, MRPL13, MRPL14, MRPL15, MRPL16, MRPL17, MRPL18, MRPL19, MRPL2, MRPL20, MRPL21, MRPL22, MRPL23, MRPL24, MRPL27, MRPL28, MRPL3, MRPL30, MRPL32, MRPL33, MRPL34, MRPL35, MRPL37, MRPL38, MRPL39, MRPL4, MRPL40, MRPL41, MRPL42, MRPL43, MRPL44, MRPL45, MRPL46, MRPL47, MRPL48, MRPL49, MRPL50, MRPL51, MRPL52, MRPL53, MRPL54, MRPL55, MRPL58, MRPL9, MRPS10, MRPS11, MRPS12, MRPS14, MRPS15, MRPS16, MRPS18A, MRPS18B, MRPS18C, MRPS2, MRPS21, MRPS22, MRPS23, MRPS24, MRPS25, MRPS26, MRPS27, MRPS28, MRPS30, MRPS31, MRPS33, MRPS34, MRPS35, MRPS5, MRPS6, MRPS7, MRPS9, MRRF, MRS2, MSRB2, MTCH2, MTERF1, MTERF3, MTERF4, MTFMT, MTFR1L, MTHFD1L, MTHFD2, MTIF2, MTIF3, MTO1, MTPAP, MTRES1, MTRF1L, MTRFR, MTX1, MTX2, MTX3, MUL1, MYO19, NARS2, NAXE, NDUFA10, NDUFA11, NDUFA12, NDUFA13, NDUFA2, NDUFA3, NDUFA5, NDUFA6, NDUFA7, NDUFA8, NDUFA9, NDUFAB1, NDUFAF1, NDUFAF2, NDUFAF4, NDUFAF5, NDUFAF7, NDUFB1, NDUFB10, NDUFB11, NDUFB3, NDUFB4, NDUFB5, NDUFB6, NDUFB7, NDUFB8, NDUFB9, NDUFS1, NDUFS2, NDUFS4, NDUFS5, NDUFS6, NDUFS7, NDUFS8, NDUFV1, NDUFV2, NDUFV3, NFS1, NFU1, NGRN, NIPSNAP1, NIPSNAP2, NIPSNAP3A, NIT1, NLN, NLRX1, NME4, NME6, NNT, NOA1, NOCT, NSUN2, NSUN4, NT5DC2, NT5DC3, NUBPL, NUDT19, NUDT5, NUDT6, NUDT8, NUDT9, OAT, OCIAD1, OGDH, OGDHL, OMA1, OPA1, OPA3, OSGEPL1, OXA1L, OXNAD1, OXSM, PAICS, PARL, PARS2, PC, PCCA, PCCB, PCK2, PDE12, PDHA1, PDHB, PDHX, PDK1, PDK2, PDK3, PDP2, PDPR, PDSS1, PDSS2, PET100, PEX11B, PGAM5, PHB2, PHYH, PISD, PITRM1, PLD6, PLGRKT, PLPBP, PMPCA, PNKD, PNPT1, POLB, POLDIP2, POLG, POLG2, POLRMT, PPA2, PPIF, PPOX, PRDX3, PREPL, PRORP, PRXL2A, PTCD2, PTCD3, PTGES2, PTGR3, PTPMT1, PTRH1, PTRH2, PUS1, PUSL1, PXMP2, PYURF, QDPR, QRSL1, QTRT1, RAB24, RBFA, RCC1L, RDH13, RDH14, REXO2, RHOT1, RHOT2, RIDA, RMDN1, RMND1, ROMO1, RPIA, RPP14, RPUSD3, RPUSD4, RSAD1, SAMM50, SARS2, SCO1, SCO2, SCP2, SDHA, SDHB, SDHC, SDR39U1, SERAC1, SETD9, SFXN1, SFXN2, SFXN3, SFXN4, SFXN5, SIRT3, SIRT5, SLC25A1, SLC25A10, SLC25A11, SLC25A12, SLC25A13, SLC25A14, SLC25A15, SLC25A16, SLC25A20, SLC25A21, SLC25A22, SLC25A23, SLC25A24, SLC25A25, SLC25A26, SLC25A28, SLC25A29, SLC25A3, SLC25A30, SLC25A32, SLC25A33, SLC25A35, SLC25A36, SLC25A38, SLC25A4, SLC25A40, SLC25A44, SLC25A46, SLC25A5, SLC25A51, SLC25A52, SLC25A6, SLC30A9, SLIRP, SMDT1, SMIM20, SMIM8, SNAP29, SND1, SOD2, SPG7, SPR, SPRYD4, SPTLC2, SSBP1, STOM, STOML2, SUCLG1, SUCLG2, SUOX, SUPV3L1, SURF1, SYNJ2BP, TACO1, TAMM41, TARS2, TDRKH, TEFM, TFAM, TFB1M, TFB2M, THEM4, THG1L, THNSL1, TIMCC, TIMM10, TIMM13, TIMM17B, TIMM22, TIMM23, TIMM29, TIMM50, TIMMDC1, TMEM11, TMEM126A, TMEM126B, TMEM143, TMEM14C, TMEM186, TMEM65, TMEM70, TMLHE, TOMM20, TOMM34, TOMM40, TOMM40L, TOMM5, TOMM70, TRAP1, TRMT10C, TRMT5, TRMT61B, TRMU, TRNT1, TRUB2, TSFM, TST, TTC19, TUFM, TXN2, TXNRD1, UQCC2, UQCC3, UQCR10, UQCRB, UQCRC1, UQCRC2, UQCRH, UQCRQ, USP30, VARS2, VDAC1, VDAC2, VDAC3, VWA8, WARS2, XPNPEP3, YARS2, YRDC

Column: Table2.xlsx-Cluster_1_TMs-Gene_names
Caption: Click here for additional data file
Genes (222): ABCB10, ABCB6, ABCB7, ABCB8, ABCD3, ACSL1, ADCK1, AFG3L2, AGPAT4, AGPAT5, AKAP1, ANTKMT, APOO, ARMC10, ARMCX3, ATAD1, ATAD3A, ATP5ME, ATP5MF, ATP5MG, ATP5MK, ATP5PD, ATP5PF, AURKAIP1, BCL2L1, BCL2L13, BCS1L, BID, C2orf69, CCDC127, CCDC51, CHCHD6, COMT, COMTD1, COQ2, COX10, COX15, COX17, COX18, COX4I1, COX5A, COX5B, COX6B1, COX6C, COX7A2, COX7A2L, COX8A, COXFA4, CPT1A, CRLS1, CYB5B, CYB5R3, CYC1, DCAKD, DDX28, DHODH, DHRS7B, DMAC1, DNAJC11, DNAJC19, DNAJC30, EXD2, EXOG, FAM162A, FTH1, FUNDC1, FUNDC2, GDAP1, GHITM, HIGD1A, HIGD2A, HSDL1, IMMP2L, LETM1, LETM2, LETMD1, MAOA, MARCHF5, MAVS, MCL1, MCU, MCUB, MFF, MFN2, MGST1, MGST3, MIGA1, MIMS1, MIMS2, MISO1, MMADHC, MPV17, MRPL11, MRPL15, MRPL17, MRPL2, MRPL20, MRPL34, MRPL35, MRPL47, MRPL50, MRPL51, MRPS34, MRS2, MTARC1, MTARC2, MTCH2, MTX1, MUL1, MYO19, NDUFA11, NDUFA13, NDUFA3, NDUFAF4, NDUFB1, NDUFB11, NDUFB3, NDUFB5, NDUFB6, NDUFB7, NDUFB8, NDUFB9, NLRX1, NNT, OCIAD1, OMA1, OPA3, OXA1L, PARL, PET100, PEX11B, PHB2, PLGRKT, PRXL2A, PTRH1, PXMP2, RAB24, RDH14, RHOT1, RHOT2, RMND1, ROMO1, SAMM50, SCO1, SCO2, SDHC, SFXN1, SFXN2, SFXN3, SFXN4, SFXN5, SLC25A1, SLC25A10, SLC25A11, SLC25A12, SLC25A13, SLC25A14, SLC25A15, SLC25A16, SLC25A20, SLC25A21, SLC25A22, SLC25A24, SLC25A25, SLC25A26, SLC25A28, SLC25A29, SLC25A3, SLC25A30, SLC25A32, SLC25A33, SLC25A35, SLC25A36, SLC25A38, SLC25A4, SLC25A40, SLC25A44, SLC25A46, SLC25A5, SLC25A51, SLC25A52, SLC25A6, SLC30A9, SMDT1, SMIM20, SMIM8, SNAP29, SPG7, SPTLC2, STOM, STOML2, SURF1, SYNJ2BP, TDRKH, TIMM17B, TIMM22, TIMM23, TIMM29, TIMMDC1, TMEM126A, TMEM126B, TMEM143, TMEM14C, TMEM186, TMEM65, TMEM70, TOMM20, TOMM40, TOMM40L, TOMM5, TOMM70, TRUB2, UQCC2, UQCC3, UQCR10, UQCRH, UQCRQ, USP30, VDAC1, VDAC2, VDAC3, YRDC

Column: Table2.xlsx-Cluster_2-Gene_names
Caption: Click here for additional data file
Genes (38): ATP5F1C, CCDC90B, CHCHD3, COX11, DLAT, DLST, ECSIT, ETFDH, GPD2, IMMT, MRPL18, MRPL21, MRPL23, MRPL4, MRPL41, MRPL43, MRPL44, MRPL53, MRPS14, MRPS21, MRPS5, NDUFA12, NDUFA7, NDUFA9, NDUFAF2, NDUFB10, NDUFB4, NDUFS8, PISD, PNKD, PTPMT1, PTRH2, TAMM41, TIMM50, TMEM11, UQCRB, UQCRC1, UQCRC2

Column: Table2.xlsx-Cluster_3-Gene_names
Caption: Click here for additional data file
Genes (17): FASN, FDX2, MCUR1, MRPL10, MRPL16, MRPL42, MRPL49, MRPS18A, MRPS7, MTX2, MTX3, NDUFA5, NDUFA6, NDUFA8, NDUFAF1, NDUFS7, SERAC1

Column: Table2.xlsx-Cluster_4-Gene_names
Caption: Click here for additional data file
Genes (113): ACAD10, ACAD9, ACP6, ACSS3, AIFM1, ALAS1, ATP5F1D, ATP5PO, ATPSCKMT, CHCHD4, COA6, COQ5, COQ8B, DAP3, DBT, DHX30, DIABLO, DNAJA3, DNM1L, ERAL1, FAHD1, FAM185A, FDPS, FOXRED1, FXN, GADD45GIP1, GLRX5, GTPBP10, GUF1, HADHA, HADHB, HINT2, HINT3, ISOC2, KGD4, LACTB, MALSU1, METTL17, MGARP, MIX23, MRPL1, MRPL13, MRPL19, MRPL22, MRPL24, MRPL27, MRPL28, MRPL3, MRPL30, MRPL32, MRPL33, MRPL37, MRPL38, MRPL39, MRPL45, MRPL52, MRPL58, MRPL9, MRPS10, MRPS11, MRPS12, MRPS15, MRPS16, MRPS18B, MRPS18C, MRPS2, MRPS22, MRPS23, MRPS24, MRPS25, MRPS26, MRPS27, MRPS28, MRPS30, MRPS31, MRPS33, MRPS35, MRPS6, MRPS9, MTERF3, NDUFA10, NDUFA2, NDUFS1, NDUFS2, NDUFS4, NDUFS5, NDUFS6, NDUFV1, NDUFV2, NDUFV3, NFU1, NGRN, NOCT, NUBPL, NUDT5, OGDH, PCCA, PCCB, PDHX, PLD6, PPOX, PTCD3, PTGES2, PUSL1, RPP14, RSAD1, TIMCC, TIMM10, TIMM13, TUFM, TXN2, TXNRD1, VWA8

Column: Table2.xlsx-Cluster_5-Gene_names
Caption: Click here for additional data file
Genes (235): AARS2, AASS, ABHD10, ACAA1, ACAA2, ACAD11, ACADS, ACADSB, ACADVL, ACAT1, ACO2, ACOT13, ACOT9, ACSF2, ACSF3, AHCYL1, AK2, AK3, AK4, ALDH18A1, ALDH1B1, ALDH1L1, ALDH1L2, ALDH2, ALDH4A1, ALDH5A1, ALDH6A1, ALDH7A1, ALDH9A1, ARG2, ATP5IF1, ATPAF1, ATPAF2, BCAT2, BCKDHB, BCKDK, BPHL, C1QBP, CAT, CBR4, CDK5RAP1, CHDH, CLPB, CLPP, CMC1, COA7, COASY, COQ3, COQ6, COX19, CPOX, CPS1, CPT2, CRAT, CROT, CRYZ, CS, DARS2, DCXR, DHTKD1, DLD, DMAC2L, DTYMK, DUT, EARS2, ECH1, ECHDC1, ECHS1, ELAC2, ETFA, ETFB, ETHE1, FAHD2A, FARS2, FASTKD2, FASTKD4, FASTKD5, FDX1, FH, FHIT, FIS1, FLAD1, GCAT, GCDH, GCSH, GFM1, GFM2, GLDC, GLS, GOT2, GPT2, GPX1, GPX4, GRHPR, GRPEL1, GRSF1, GTPBP6, HARS2, HDHD3, HDHD5, HIBADH, HIBCH, HINT1, HMGCL, HSCB, HSD17B10, HSD17B4, HSDL2, HSPD1, HTATIP2, IARS2, IBA57, IDE, IDH2, IDH3A, IDH3B, IDI1, ISCA2, IVD, KARS1, L2HGDH, LARS2, LDHB, LIAS, LIPT2, LONP1, LRPPRC, LYRM4, LYRM7, MACROD1, MARS2, MCAT, MCCC2, MCEE, MDH2, ME2, MECR, MGME1, MMAB, MRM3, MRPL14, MRPL40, MRPL46, MRPL48, MRPL54, MRPL55, MRRF, MSRB2, MTERF4, MTFMT, MTHFD1L, MTHFD2, MTIF2, MTO1, MTPAP, MTRF1L, MTRFR, NARS2, NAXE, NDUFAF7, NFS1, NIPSNAP1, NIPSNAP2, NIPSNAP3A, NLN, NME4, NOA1, NSUN2, NSUN4, NT5DC2, NT5DC3, NUDT8, OAT, OPA1, OXSM, PAICS, PARS2, PC, PCK2, PDE12, PDHA1, PDHB, PDK1, PDK2, PDK3, PDP2, PDPR, PDSS2, PGAM5, PITRM1, PMPCA, PNPT1, POLB, POLDIP2, POLRMT, PPA2, PPIF, PRDX3, PREPL, PRORP, PUS1, QRSL1, RDH13, RIDA, RPUSD3, SARS2, SDHA, SDHB, SIRT5, SND1, SOD2, SPR, SPRYD4, SSBP1, SUCLG1, SUCLG2, SUPV3L1, TACO1, TARS2, TEFM, TFAM, TFB1M, TFB2M, THNSL1, TMLHE, TRAP1, TRMT10C, TRMT61B, TRMU, TSFM, TTC19, VARS2, WARS2, XPNPEP3, YARS2

Column: Table2.xlsx-Cluster_6-Gene_names
Caption: Click here for additional data file
Genes (78): ABAT, ABHD11, ACAD8, ACOT2, AFG1L, ALKBH1, ALKBH7, APEX1, AUH, BOLA3, C8orf82, CARS2, CLYBL, CYCS, D2HGDH, DNLZ, EHHADH, FASTKD3, FDXR, FPGS, GLOD4, GSTZ1, HADH, HAGH, HEBP1, HSD17B8, HTRA2, ISCA1, LACTB2, LIG3, LYPLA1, LYPLAL1, LYRM2, METAP1D, METTL15, METTL8, MICU1, MICU2, MIPEP, MLYCD, MMUT, MOCS1, MPST, MTERF1, MTIF3, MTRES1, NDUFAF5, NIT1, NME6, NUDT19, NUDT6, NUDT9, OGDHL, OSGEPL1, OXNAD1, PDSS1, PHYH, PLPBP, POLG, POLG2, PTCD2, PTGR3, QDPR, QTRT1, RCC1L, REXO2, RMDN1, RPIA, SCP2, SDR39U1, SIRT3, SUOX, THEM4, THG1L, TOMM34, TRMT5, TRNT1, TST

Column: Table2.xlsx-Unclustered-Gene_names
Caption: Click here for additional data file
Genes (9): ACADL, MTFR1L, NDUFAB1, PYURF, RBFA, RPUSD4, SETD9, SLC25A23, SLIRP

Column: Table3.XLSX-Supplementary_table_3-Gene_names
Caption: Click here for additional data file
Genes (614): AARS2, AASS, ABAT, ABCB10, ABCB6, ABCB7, ABCB8, ABCD3, ABHD10, ABHD11, ACAA1, ACAA2, ACAD10, ACAD11, ACAD8, ACAD9, ACADS, ACADSB, ACADVL, ACAT1, ACO2, ACOT13, ACOT9, ACSF2, ACSF3, ACSL1, ACSS3, ADCK1, AFG3L2, AGPAT4, AGPAT5, AIFM1, AK2, AK3, AK4, AKAP1, ALAS1, ALDH18A1, ALDH1B1, ALDH1L2, ALDH2, ALDH4A1, ALDH5A1, ALDH6A1, ALDH7A1, ALDH9A1, ALKBH1, APEX1, APOO, ARG2, ARMC10, ARMCX3, ATAD1, ATAD3A, ATAD3B, ATP5F1C, ATP5F1D, ATP5ME, ATP5MG, ATP5PD, ATP5PF, ATP5PO, ATPAF1, ATPAF2, AUH, BCAT2, BCKDHB, BCKDK, BCL2L13, BCS1L, BID, BOLA3, BPHL, C1QBP, C8orf82, CARS2, CAT, CCDC51, CCDC90B, CDK5RAP1, CHCHD3, CHCHD4, CHCHD6, CHDH, CLPB, CLPP, CLYBL, CMC1, CMC2, COA6, COA7, COASY, COMT, COMTD1, COQ5, COQ6, COQ7, COQ8B, COX11, COX15, COX17, COX19, COX4I1, COX5A, COX5B, COX6B1, COX6C, COX7A2, COXFA4, CPOX, CPS1, CPT1A, CPT2, CRAT, CRYZ, CS, CYB5R3, CYCS, D2HGDH, DAP3, DARS2, DBI, DBT, DCAKD, DCXR, DDX28, DHODH, DHRS7B, DHTKD1, DHX30, DIABLO, DLAT, DLD, DLST, DMAC2L, DNAJA3, DNAJC11, DNAJC19, DNM1L, DTYMK, DUT, EARS2, ECH1, ECHDC1, ECHS1, ECSIT, ELAC2, ERAL1, ETFA, ETFB, ETFDH, ETHE1, EXOG, FAHD1, FAHD2A, FAM162A, FARS2, FASN, FASTKD2, FASTKD4, FASTKD5, FDX1, FDX2, FDXR, FH, FIS1, FKBP8, FLAD1, FOXRED1, FTH1, FUNDC2, FXN, GADD45GIP1, GATC, GCAT, GCDH, GCSH, GDAP1, GFER, GFM1, GFM2, GHITM, GLOD4, GLRX5, GLS, GOT2, GPD2, GPT2, GPX1, GPX4, GRHPR, GRPEL1, GRSF1, GSTZ1, GTPBP10, GTPBP3, GTPBP6, GUF1, HADH, HADHA, HADHB, HAGH, HARS2, HDHD3, HDHD5, HIBADH, HIBCH, HIGD1A, HIGD2A, HINT1, HINT2, HINT3, HMGCL, HSCB, HSD17B10, HSD17B4, HSDL1, HSDL2, HSPD1, HTATIP2, HTRA2, IARS2, IBA57, IDE, IDH2, IDH3A, IDH3B, IDI1, IMMT, ISCA1, ISCA2, ISOC2, IVD, KARS1, KGD4, L2HGDH, LACTB, LACTB2, LARS2, LDHB, LETM1, LETMD1, LIG3, LONP1, LRPPRC, LYPLA1, LYPLAL1, LYRM4, LYRM7, MACROD1, MALSU1, MARS2, MAVS, MCAT, MCCC2, MCEE, MCL1, MCU, MCUB, MCUR1, MDH2, ME2, MECR, METTL15, MFF, MFN2, MGARP, MGME1, MGST3, MICOS13, MICU1, MICU2, MIGA1, MIMS2, MIPEP, MIX23, MLYCD, MMAB, MMUT, MOCS1, MPST, MRM3, MRPL1, MRPL10, MRPL11, MRPL13, MRPL14, MRPL15, MRPL16, MRPL17, MRPL18, MRPL19, MRPL2, MRPL20, MRPL21, MRPL22, MRPL23, MRPL24, MRPL27, MRPL28, MRPL3, MRPL30, MRPL32, MRPL33, MRPL35, MRPL37, MRPL38, MRPL39, MRPL4, MRPL40, MRPL41, MRPL42, MRPL43, MRPL44, MRPL45, MRPL46, MRPL47, MRPL48, MRPL49, MRPL50, MRPL52, MRPL53, MRPL54, MRPL55, MRPL58, MRPL9, MRPS10, MRPS11, MRPS12, MRPS14, MRPS15, MRPS16, MRPS18A, MRPS18B, MRPS2, MRPS21, MRPS22, MRPS23, MRPS24, MRPS25, MRPS26, MRPS27, MRPS28, MRPS30, MRPS31, MRPS33, MRPS34, MRPS35, MRPS5, MRPS6, MRPS7, MRPS9, MRRF, MRS2, MSRB2, MTCH2, MTERF3, MTERF4, MTFMT, MTFR1L, MTG1, MTHFD1L, MTHFD2, MTIF2, MTIF3, MTO1, MTPAP, MTRF1L, MTX1, MTX2, MTX3, MUL1, NARS2, NAXE, NDUFA10, NDUFA11, NDUFA12, NDUFA13, NDUFA2, NDUFA3, NDUFA5, NDUFA6, NDUFA8, NDUFA9, NDUFAB1, NDUFAF1, NDUFAF2, NDUFAF3, NDUFAF4, NDUFAF7, NDUFB1, NDUFB10, NDUFB11, NDUFB3, NDUFB4, NDUFB5, NDUFB6, NDUFB7, NDUFB8, NDUFB9, NDUFS1, NDUFS2, NDUFS4, NDUFS5, NDUFS6, NDUFS7, NDUFS8, NDUFV1, NDUFV2, NDUFV3, NFS1, NFU1, NIPSNAP1, NIPSNAP2, NIPSNAP3A, NLN, NLRX1, NME4, NME6, NNT, NOA1, NOCT, NSUN2, NSUN4, NT5DC2, NT5DC3, NUBPL, NUDT19, NUDT5, NUDT9, OAT, OCIAD1, OGDH, OGDHL, OMA1, OPA1, OPA3, OSGEPL1, OXNAD1, OXSM, PAICS, PARL, PARS2, PC, PCCA, PCCB, PCK2, PDE12, PDHA1, PDHB, PDHX, PDK1, PDK2, PDK3, PDP2, PDPR, PDSS1, PDSS2, PEX11B, PGAM5, PHB2, PHYH, PISD, PITRM1, PLGRKT, PMPCA, PNKD, PNPT1, POLDIP2, POLG, POLG2, POLRMT, PPA2, PPIF, PPOX, PRDX3, PREPL, PRORP, PRXL2A, PTCD3, PTGES2, PTGR3, PTPMT1, PTRH2, PUS1, PXMP2, PYCR2, QDPR, QRSL1, QTRT1, RAB24, RBFA, RCC1L, RDH13, RDH14, REXO2, RHOT1, RHOT2, RIDA, RMND1, RPUSD3, RTN4IP1, SAMM50, SARS2, SCO1, SCO2, SCP2, SDHA, SDHAF2, SDHAF3, SDHB, SDHC, SDR39U1, SERAC1, SFXN1, SFXN2, SFXN4, SIRT3, SLC25A1, SLC25A10, SLC25A11, SLC25A12, SLC25A13, SLC25A15, SLC25A20, SLC25A21, SLC25A22, SLC25A24, SLC25A25, SLC25A29, SLC25A3, SLC25A30, SLC25A32, SLC25A33, SLC25A36, SLC25A4, SLC25A40, SLC25A5, SLC25A52, SLC25A6, SLC30A9, SLIRP, SNAP29, SND1, SOD2, SPG7, SPR, SPRYD4, SPTLC2, SSBP1, STOM, STOML2, SUCLG1, SUCLG2, SUOX, SUPV3L1, SURF1, SYNJ2BP, TACO1, TAMM41, TARS2, TDRKH, TFAM, TFB1M, TFB2M, THG1L, THNSL1, TIMCC, TIMM10, TIMM13, TIMM17B, TIMM29, TIMM50, TIMM8A, TIMM9, TIMMDC1, TMEM11, TMEM126A, TMEM65, TMEM70, TMLHE, TOMM20, TOMM40, TOMM40L, TOMM70, TRAP1, TRMT10C, TRMT5, TRMT61B, TRMU, TRNT1, TSFM, TST, TTC19, TUFM, TXN2, TXNRD1, UQCC2, UQCR10, UQCRB, UQCRC1, UQCRC2, UQCRH, UQCRQ, USP30, VARS2, VDAC1, VDAC2, VDAC3, VWA8, WARS2, XPNPEP3, YARS2, YRDC
